Paper: PMC10324145
Gene lists read by software from the paper's tables and supplementary files (Rummagene). Names were converted to human gene symbols, whatever the organism studied; row order is not kept.

Column: 12916_2023_2962_MOESM1_ESM.xlsx-TOC-Proteomic_profiling_of_longitudinal_changes_in_kidney_function_among_middle-aged_and_older_men_and_women_the_KORA_S4_F4_FF4_Study
Caption: of all data below the limit of detection were excluded have been reported elsewhere [**1**]  Additional file 1: Table S1. Normalized expressionvalues for proteomic biomarkers at baseline; Table S2. SNPs-traitsassociations retrieved from PhenoScanner V2 for proteins-related SNPs; Table S3. Harmonized summary statisticsused in Mendelian randomization analysis; TableS4. Characteristics of participants over the study period; Table S5. Baseline characteristics forparticipants with and without follow-up information on eGFRcr; Table S6. Longitudinal associationsbetween 233 proteomic biomarkers and the annual rate of change in eGFRcr; Table S7. Longitudinal associations between 233 proteomicbiomarkers and the annual rate of change in CKD-EPI Equation 2009-based andCKD-EPI Equation 2021-based eGFRcr;Table S8. Sensitivity analyses oflongitudinal associations between 66 proteomic biomarkers and the annual rateof change in eGFRcr; Table S9. Sensitivityanalyses of association of 66 proteomic biomarkers with rapid decline in eGFRcrand CKD incidence; Table S10. Associationof 66 proteomic biomarkers with the annual rate of change in eGFRcys and CKDincidence; Table S11. Longitudinalassociations between 233 proteomic biomarkers and the annual rate of change ineGFRcys; Table S12. Longitudinal associationsbetween baseline characteristics and the annual rate of change in eGFRcr andeGFRcys; Table S13. Association of 21 proteomic biomarkers with UACR; Table S14. Summary of druggable targetsand their corresponding disease of the 21 identified proteins; Table S15. Proteomic biomarkersassociated with kidney function and/or chronic kidney disease in previouscross-sectional or longitudinal proteomic studies; Table S16. Evaluation of bias due to participant overlap intwo-sample Mendelian randomization analysis; Table S17. STROBEStatement—checklist of items in reports of observational studies; Table S18. STROBE-MR checklist of recommended items in reports of Mendelianrandomization studies
Genes (13): ST18, CADM1, RECK, KLF6, IL24, SDCBP, CRYBG1, ST14, ST7, MMP11, ST13, CD82, DENND2B

Column: 12916_2023_2962_MOESM1_ESM.xlsx-ST1-Unnamed_1; 12916_2023_2962_MOESM1_ESM.xlsx-ST11-Table_S11_Longitudinal_associations_between_233_proteomic_biomarkers_and_the_annual_rate_of_change_in_eGFRcys_N_1140_a
Genes (182): RETN, COL1A1, CD6, CCL7, ALCAM, ICAM2, DLK1, PGF, BOC, PLAUR, TNFSF12, MMP3, HGF, CD163, IL1R2, ANPEP, IGFBP7, IGFBP1, S100A12, LPL, PON3, TREML2, TNFRSF10B, TNFRSF11A, TFPI, MMP10, STK4, ANGPT1, CASP3, TNFRSF9, CASP8, FABP4, CPA1, IL10, ADM, IL27, CD8A, TF, IL17D, LIFR, ITGB2, CCL28, TNFRSF13B, MERTK, CCL11, CDCP1, CTRC, PGLYRP1, IFNG, TNFRSF1A, EPHB4, TRRAP, IL7, CXCL6, IDUA, CSTB, SCGB3A2, GP6, MMP7, CD5, PARP1, FLT3LG, FAS, TNFRSF10A, PDCD1LG2, TNFRSF1B, IL12B, ACE2, OSM, CXCL16, CCL13, HAVCR1, IL4R, TNFSF13B, TNFRSF11B, AMBP, MMP9, MB, TNFSF14, KITLG, ITGB1BP2, CA5A, PRSS27, TEK, DCN, CHI3L1, CCL17, SIRT2, SOD2, SELPLG, CSF1, CD244, CEACAM8, CCL4, MMP12, CST5, LEP, FGF19, MARCO, PRELP, PECAM1, STAMBP, CD84, IL6R, CTSL, VEGFD, VSIG2, IL10RB, CD40LG, CX3CL1, CXCL11, CTSZ, CCL16, SULT1A1, LTBR, CDH5, CD40, IL18, CCL8, SELE, IL1R1, IKBKG, CCL25, SELP, MEPE, FABP2, CD93, TNFSF10, TNFSF11, SPP1, TIMP4, CCL15, DECR1, RARRES2, HSPG2, HMOX1, REN, SRC, HAO1, CCL23, CCL19, GLO1, CXCL9, CHIT1, CCL24, SORT1, CD4, CNTN1, IL17RA, TGM2, TNFRSF10C, GDF15, TNFRSF14, CD274, PTX3, CXCL10, XCL1, THBS2, AGRP, THPO, CCL2, CCL3, MMP2, PCSK9, MPO, PRSS8, IL6, DNER, CCL20, GRN, SFTPD, SPON2, CPB1, FGF21, EGFR, ADA, AXL, CXCL1, ADAMTS13, CXCL5, KLK6, SERPINA12

Column: 12916_2023_2962_MOESM1_ESM.xlsx-ST3-Unnamed_1; 12916_2023_2962_MOESM1_ESM.xlsx-ST3-Unnamed_31; 12916_2023_2962_MOESM1_ESM.xlsx-ST16-Table_S16_Evaluation_of_bias_due_to_participant_overlap_in_two-sample_Mendelian_randomization_analysis_a
Genes (12): TNFRSF11A, CD274, TNFRSF1B, TNFRSF1A, TNFRSF10B, EPHB4, ADM, CCL7, SPP1, TNFRSF9, HSPG2, XCL1

Column: 12916_2023_2962_MOESM1_ESM.xlsx-ST3-Unnamed_28
Genes (17): TNFRSF1A, IL15RA, IL2RA, VEGFA, ADM, XCL1, THBD, TNFRSF9, TNFRSF10B, TNFRSF1B, CD274, TNFRSF11A, HSPG2, SPP1, CCL7, EPHB4, IGFBP2

Column: 12916_2023_2962_MOESM1_ESM.xlsx-ST6-Table_S6_Longitudinal_associations_between_233_proteomic_biomarkers_and_the_annual_rate_of_change_in_eGFRcr_N_1140_a
Genes (181): CEACAM8, IL4R, ICAM2, COL1A1, ACE2, PCSK9, AMBP, CCL23, CCL20, SELPLG, MEPE, XCL1, STK4, TNFSF13B, LPL, CX3CL1, TREML2, CXCL11, HMOX1, TNFRSF1B, CCL17, ANGPT1, IL6R, MMP2, CD93, CCL24, IL17D, CD84, DLK1, TF, RARRES2, CCL25, IL10, TIMP4, LEP, PTX3, GDF15, CTSL, MMP9, MMP12, KITLG, IL1R2, SPP1, CD8A, IL7, TNFRSF11B, MMP7, TNFRSF10B, CPA1, DECR1, TNFSF10, ANPEP, IL12B, SIRT2, SPON2, HGF, IFNG, FGF19, GLO1, HAVCR1, SERPINA12, MMP10, CCL19, PGLYRP1, STAMBP, IKBKG, RETN, VSIG2, CCL16, MB, TFPI, PRSS8, CST5, DCN, VEGFD, PGF, CD244, MMP3, TEK, FABP4, TNFRSF10A, CCL28, CHIT1, THPO, SELE, ITGB2, CTRC, KLK6, CSTB, CASP3, ALCAM, CD5, CDH5, CCL13, MERTK, EGFR, PDCD1LG2, SORT1, CD40LG, CD40, PECAM1, OSM, GRN, LTBR, CASP8, CCL15, CXCL1, CD4, TRRAP, SELP, CTSZ, DNER, SFTPD, CSF1, TNFRSF10C, CPB1, CDCP1, CCL4, REN, CXCL9, FLT3LG, CNTN1, S100A12, SCGB3A2, TNFRSF14, CXCL10, ITGB1BP2, SULT1A1, AGRP, TNFSF14, SRC, ADM, FAS, PRELP, IL10RB, CHI3L1, CXCL6, TNFRSF9, PON3, IL17RA, TNFRSF11A, FGF21, ADAMTS13, HSPG2, MPO, CD163, CD6, FABP2, TNFRSF13B, CCL2, PARP1, CCL3, IGFBP1, TNFSF11, TGM2, TNFSF12, CD274, CXCL16, CCL11, AXL, CXCL5, PRSS27, TNFRSF1A, GP6, THBS2, CA5A, MARCO, IDUA, ADA, IL27, CCL7, IGFBP7, IL18, CCL8, EPHB4, HAO1, IL1R1, IL6, SOD2, LIFR, PLAUR

Column: 12916_2023_2962_MOESM1_ESM.xlsx-ST8-Table_S8_Sensitivity_analyses_of_longitudinal_associations_between_66_proteomic_biomarkers_and_the_annual_rate_of_change_in_eGFRcr_a; 12916_2023_2962_MOESM1_ESM.xlsx-ST9-Table_S9_Sensitivity_analyses_of_association_of_66_proteomic_biomarkers_with_rapid_decline_in_eGFRcr_and_CKD_incidence_a; 12916_2023_2962_MOESM1_ESM.xlsx-ST10-Table_S10_Association_of_66_proteomic_biomarkers_with_the_annual_rate_of_change_in_eGFRcys_and_CKD_incidence_a
Genes (51): MMP10, PGF, AMBP, HAVCR1, RARRES2, TNFRSF9, CX3CL1, KLK6, CHI3L1, VSIG2, ICAM2, XCL1, SPP1, PCSK9, CCL15, PRSS8, IGFBP1, AGRP, MEPE, CD274, CD93, TNFRSF1A, SFTPD, CTSZ, SCGB3A2, IL4R, FABP4, MMP12, TNFRSF10B, MMP7, TNFRSF13B, VEGFD, SPON2, CCL16, LTBR, GDF15, TNFRSF14, CCL23, TNFRSF11A, IL12B, IGFBP7, IL10RB, CHIT1, EPHB4, TNFRSF1B, ADM, CCL3, CSF1, CTSL, CCL7, HSPG2

Column: 12916_2023_2962_MOESM1_ESM.xlsx-ST13-Table_S13_Association_of_21_proteomic_biomarkers_with_UACR_a; 12916_2023_2962_MOESM1_ESM.xlsx-ST14-Table_S14_Summary_of_druggable_targets_and_their_corresponding_disease_of_the_21_identified_proteins_a; 12916_2023_2962_MOESM1_ESM.xlsx-ST15-Unnamed_1
Genes (14): TNFRSF1A, CCL7, XCL1, CCL3, HSPG2, CD274, SPP1, TNFRSF11A, TNFRSF1B, EPHB4, ADM, TNFRSF9, HAVCR1, TNFRSF10B
